Paper: PMC10709262
Gene lists read by software from the paper's tables and supplementary files (Rummagene). Names were converted to human gene symbols, whatever the organism studied; row order is not kept.

Column: 10911_2023_9551_MOESM2_ESM.xlsx-Top_250_Supercluster_Comparison-Unnamed_1
Caption: upregulated transcripts characteristic of each supercluster by overlapping the different contrasts (see Supplementary Table **2**)  Additional file 2: Supplementary Table 2. Top 250 up and down DEGs from pairwise comparison between superclusters - FDR <0.05 - Sorted according to logFC value
Genes (237): TMEM45A, APOL6, RPS20, CLK1, WDR45B, SEL1L, RPS27, DUSP5, RASSF4, CD63, RPS12, EIF2S3, UBC, PARP14, SKP1, HSPA5, ERP44, LIMA1, DUSP1, S100A10, RPS10, CITED2, RPL26, RPL23, UBE2H, FOSB, TM4SF1, UBB, VMP1, TMOD3, RPL24, EIF1, SLC20A1, ABL2, S100A2, IGFBP3, BIRC3, FTL, CTSB, CTSD, SLC12A2, TMED10, DDIT3, SLC2A1, SOX9, RPL38, EMP1, HK2, CASP4, WIPI1, CP, STC1, EDEM1, LGALS3, KRT17, SGK1, TRIB1, TSC22D2, SCPEP1, ARRDC3, COQ10B, TOB1, CD59, TMEM263, PTEN, CDCP1, ERRFI1, CREBRF, FAM114A1, HBP1, EEF1A1, NBPF15, SPIRE1, SAT1, PLOD2, EIF3CL, CD47, TNFAIP3, RAP2C, PALM2AKAP2, RPS2, PLAAT3, NFIL3, SDC4, DSC2, MUC16, NDRG1, ETS1, PON2, S100A6, LGALS3BP, HDAC9, SLC25A37, TMSB10, ATF3, DNAJA1, FOSL1, EDN1, MYOF, HLA-A, TPT1, SPATA22, GPRC5A, OSBP, SDCBP, CCSER2, S100A11, RND3, ADAM9, SERPINA3, BTG1, CPEB4, CTSL, BNIP3L, CXCL2, HLA-C, BCL10, BZW1, EGR1, NCCRP1, JMJD1C, NPM1, DAPP1, TMSB4X, RACK1, KLF4, VGLL3, RGS2, UGCG, PRDM1, TSPYL1, TIPARP, H2AC19, STAT2, WFDC2, BRD2, RPL7A, UGP2, EFNA5, RPS23, JUN, RPS17, MRNIP, CFB, CHMP2B, RPL35, RARRES1, RPL23A, SLC39A11, RPL27, NBPF14, RPL31, CEMIP2, GAPDH, FOS, PER2, POLR2J2, PEG10, B3GNT7, CAST, IFRD1, LYPD3, SKIL, HLA-B, NRXN1, ARLN, WSB1, PNRC1, CXCL1, ARL8B, PLK2, RPL37, RDH10, P4HA1, RPL34, CD44, PLAUR, B2M, ANXA1, ZFP36L1, FNDC3B, PPP1R15A, GBE1, DHRS3, STK17B, RPL21, IFI27, RAD23B, RAP2B, RAB21, TAPBP, SUMO2, ADM, COXFA4L3, SQSTM1, CRBN, RPL41, IFITM3, BHLHE40, PLD1, WEE1, EGLN3, RPS14, ABCA1, MAP3K8, RPL39, PLOD1, ALDOA, TES, DUSP10, RPL13A, RIN2, NAMPT, INSIG2, ACKR2, KLF6, TNFAIP2, FTH1, CD55, AK4, TFRC, RNF144B, LIMCH1, ERO1A, LDHA, MAFF, FN1, PGAM1, EIF3C, YPEL5, HPS3, KRT19, NFKBIZ, IER3, ADD3, FNIP1, SOX4

Column: 10911_2023_9551_MOESM2_ESM.xlsx-Top_250_Supercluster_Comparison-Unnamed_3
Genes (238): FGFR1, LENG9, CLU, AKAP13, MGP, MID1, ROPN1, ZFC3H1, TLR5, PROM1, STAC2, LRP6, RSRP1, OFD1, SRRM2, FRZB, TACC2, MYO9A, CHD9, LENG8, PILRB, MIA, SYCP2, ZNF605, ZFP36L2, ZNF117, TNS1, TET2, SOX4, CRISPLD1, PNRC1, SYNM, ID4, TNRC6A, CCDC88A, ERBB2, WIF1, RYBP, ZMYM2, EGR2, BGN, TTC14, CEP170, HSPA1A, ZBTB20, ARHGEF9, KCNK5, SMARCA2, BICRAL, XBP1, BRWD1, FGF2, KHDC4, ZNF33A, EPM2AIP1, CFAP44, A2M, CPLANE1, ANKRD18A, SASH1, UBN2, IRX2, SFRP1, NFASC, SHPRH, BTG2, CHI3L1, ELF3, BRD10, VTCN1, NFKBIA, PIK3R3, PLXNB1, JUN, ZZEF1, KANK4, SLC25A27, CSAD, SHC4, PATJ, SPEN, TBC1D32, RBM26, TRPS1, EP300, C1orf116, BOC, LUC7L3, PTCHD1, SRSF11, TC2N, MARCKSL1, ANKRD36B, AHI1, KCNMA1, ZXDC, FGFR2, SESN3, EHF, ANKHD1-EIF4EBP3, VAV3, NRBP2, ANKRD11, DDX17, TGFBR3, ARHGEF10, MPDZ, SLC5A3, OGT, CCNL1, WDR6, LGR6, BCL11A, BOD1L1, PIAS2, GK5, FNBP4, N4BP2L2, BAMBI, CEBPB, MYLIP, NDRG1, NCKAP5, ZNF623, DPY19L3, DPYSL3, PDE4B, EIF4G3, FOS, TFCP2L1, PTBP2, FNBP1L, DIDO1, MDM4, PLEKHA1, DIP2B, FOXO1, MKLN1, JARID2, KANK1, ATRX, NCOA2, BCL6, ZNF460, ERV3-1, SNX1, DUSP1, ADGRA3, JUND, TTN, ATXN7L3B, FAM227A, KIF1B, KLHL24, BAZ2B, RCOR3, CEBPD, MTSS1, TARBP1, VEGFA, IGFBP5, ZRANB2, KIF13A, VAPB, ANKHD1, NKTR, NTRK2, ANKRD26, PTAR1, SNTB1, SLC6A14, TTC3, PIK3C2G, RBM12B, RGL2, KLHL9, INSR, KRT15, ZSCAN18, PELI1, ZNF208, ATOSA, NCOA7, RALGAPA1, ATAD2B, MEF2A, EPC1, FBXO32, PNN, KANSL3, EGR1, ZNF33B, CCDC14, MYLK, CCNL2, RNF24, KDM4C, ELN, DMTF1, ZNF793, IER2, ASH1L, AKAP9, COL8A1, PCMTD1, TIA1, ZNF83, PPP1R12B, RASL12, FABP7, JUNB, ZFP36, PIK3R1, CRYAB, DMD, KDM5A, NR4A1, ARGLU1, TNRC6B, ATL2, SREBF1, PTPN4, DENND4C, VPS13D, KIAA1217, C3orf70, CHD7, COL9A2, COL9A3, SELENBP1, SIAH1, TUG1, RHOB, KDM5B, ROPN1B, ID2, HES1, COL11A2

Column: 10911_2023_9551_MOESM2_ESM.xlsx-Top_250_Supercluster_Comparison-Unnamed_4
Genes (243): BTF3, NAA20, CSE1L, BOLA3, GLO1, SNRPD2, NDUFA9, TUBB, EIF3M, H2AZ1, CKS1B, CAV1, NPM1, TUBA1B, EIF2S3, GOLT1B, TXN, TMEM14C, TPM3, MDH1, ANLN, KIF23, SYPL1, ANKRD40, SDHD, FAM114A1, FKBP1A, STMN1, RAB21, S100A10, S100A11, RNF144B, ANXA2, FBXO10, PA2G4, RACK1, PTTG1, TMEM33, SUMO2, RALB, IFITM3, TFRC, PRDX3, ENO1, SKP1, SKA2, SCD, PGAM1, SLC35F2, SDCBP, VDAC2, POLE3, CAST, ARPC4, DNAJA1, CALM1, ATP5F1C, CDC20, CAP1, PSMD14, CCT5, PSMA1, MRPS7, LGALS3BP, PIP4K2A, SSR3, PPA1, DGUOK, CCT7, ACTL6A, MMADHC, GTF2A2, TAF9, ARL8B, ZDHHC2, OLA1, PRELID3B, KPNA2, BZW1, HINT1, GGH, RSL24D1, CENPN, PRR11, VDAC1, HIGD1A, CHP1, NUP43, PLP2, CAPZA1, AXL, SAE1, MRPL50, PBK, ANXA1, YWHAZ, SLC12A2, DNAJC25-GNG10, PPIA, EIF4E, GNG10, SKA3, PSMA2, TMX1, FXYD5, CCT8, NUDT19, RBM3, CENPF, TRIM59, EIF3E, CYCS, CEP55, ZWINT, PRPS2, S100A16, ECT2, CD63, GLTP, TK1, SLIRP, LAPTM5, EIF3I, ATP5F1B, PSMB3, NUSAP1, PSMB5, BIRC5, B2M, CLIC1, RTF2, COLGALT1, GSTP1, REEP3, SEPTIN7, PSMB2, TAPBP, SDHB, FADS1, EDEM1, RPS10, TIMCC, PSMA4, PSMC2, PSMA6, EIF2S1, NQO1, RGS10, EIF6, NHP2, GDI2, TOMM5, CNOT9, NDUFB3, WSB2, YWHAE, EEF1B2, NIPSNAP3A, LDHB, PARK7, NME1, LIN7C, SLC39A11, SMC2, MELK, NUDT5, CSNK2A2, PRORP, FKBP9, VPS29, ATP5PO, RAP2C, CDKN3, RPS23, AK4, PNPO, RAN, PTEN, CENPW, DLD, SEPTIN11, TOP2A, PAFAH1B2, C7orf25, CDCP1, ANXA3, EMC4, RPSA2, PSME1, ATP5PB, MKI67, CCNB1, POMP, CCNB2, TXNDC9, ANP32E, COPS8, COPS6, SFXN1, PALM2AKAP2, NUTF2, LDHA, CDCA3, SMS, PAK1IP1, PAICS, PCLAF, UBE2N, LSM5, ARPC1A, NDUFA10, PLAUR, IER3IP1, CKS2, VDAC3, SH3BGRL3, LSM3, HMGN2, PPT1, MRPL13, RRM1, SNRPC, CHMP5, CTSB, ARHGDIB, PSMB6, GNG12, UBE2C, RAC2, MAD2L1, TPX2, PHB1, ATG12, NAA50, RRM2, LGALS1, GSTO1, GHITM, CNBP, LSM12, PSMB7, SLC25A5, EDARADD

Column: 10911_2023_9551_MOESM2_ESM.xlsx-Top_250_Supercluster_Comparison-Unnamed_6
Genes (235): SAT1, PPP1R10, HES1, PON2, GOLGA8A, NR4A1, CCNL1, MTUS1, CCN2, DEPP1, CHD9, ZFAND5, VPS13C, ARHGEF10, SECISBP2L, OFD1, CHMP1B, CYLD, JARID2, KMT2E, CEBPD, ZNF117, ARRDC3, ID4, GOLGB1, MAP3K8, EFHC1, ANKZF1, FN1, SLC25A37, NTRK2, HERPUD1, TRPS1, KAT6B, SLC6A14, VWA1, KDM3A, MYLIP, PCMTD1, ATRX, TC2N, WSB1, NPIPB5, CREBBP, IER2, RND3, RNF213, KLF10, NCOA7, MARCKSL1, IGFBP5, SOX4, TSC22D2, PNRC1, JUND, PLXNB2, RBM39, PROM1, EFNA1, TAF7, MRNIP, HSPA1B, VMP1, ADAMTS1, MTMR3, H2BC21, KDM5A, CLSTN1, KLF6, LUC7L3, HPS3, BRD10, NDRG1, RB1CC1, MCL1, OGT, LOXL4, RBBP6, NBEAL1, ZMYM2, TSC22D1, ANKRD10, ZBTB10, H1-0, RSRP1, NKTR, CCNL2, N4BP2L2, ELF5, ATOSA, ZFP36L1, KLHL24, P4HA1, TFAP2C, NR4A3, DDIT3, PPP1R15A, ID2, SRSF11, MAML2, SOCS3, MIDN, NFKBIA, CFB, NAMPT, MIA, TXNIP, NFAT5, EGR1, CREBRF, TRIM2, TACSTD2, CITED2, CCN1, C1RL, IRF1, DST, KMT2C, FNDC3B, KRT15, ERRFI1, SLC26A2, CHI3L1, BCL6, VTCN1, EIF4A2, UBN2, SASH1, FOS, IER5, C3, ANKHD1-EIF4EBP3, MUC1, ZNF292, NUPR1, EHF, IGFBP3, MAFF, BHLHE40, JUN, ROPN1B, ADM, KDM5B, RGL2, SFRP1, H2BC8, RESF1, RERE, CEBPB, CP, TUT7, FOSB, FBXO32, KDM4C, NAALADL2, IER3, A2M, GSN, PELI1, TRIB1, PNISR, KIAA1217, RHOB, KRT19, IRS2, SIAH1, AKAP13, ATF3, GABRP, NPIPB3, HBP1, ZBTB20, ANGPTL4, JUNB, ABCA1, NFIL3, ELF3, TTC3, FAM13A, H2AC6, DNAJB4, LPIN3, PRSS8, ANKHD1, RGS2, DUSP1, SYNM, PPP1R13L, ASH1L, RAB24, ZFP36, TF, BTG2, RARRES1, CCNT2, GADD45B, MGP, DMD, BRD2, INSR, ZFP36L2, MTSS1, SERPINA3, PLK2, PIM3, DHRS3, CLU, CD55, IFRD1, CHD2, SGK1, BTG1, JMJD1C, TOB1, SRSF5, CPEB4, VEGFA, TIPARP, DDR1, AKAP9, HSPA1A, NFKBIZ, SQSTM1, SIK1, BAZ2B, CLK1, ARGLU1, AFF4, HEXIM1, MYC, GRHL1, AFDN, EGLN3, JUP, KLF4

Column: 10911_2023_9551_MOESM2_ESM.xlsx-Top_250_Supercluster_Comparison-Unnamed_7
Genes (246): RAN, EBP, ASPM, GLO1, PSAT1, GGH, MYBL2, CENPW, HACD3, RFC5, NOL11, KIF20B, S100A16, TTK, HIGD1A, PRPS2, HMGB2, PLP2, CNOT9, KNTC1, GPN1, XRCC6, PLK1, CCT5, PRDX3, AIMP2, PSMA6, PRELID3B, DLGAP5, MRPL3, ANXA3, CNIH4, ETFA, PSMC2, CENPE, ZWILCH, SELENOT, TRIM59, PPIL1, CENPF, SPAG5, UTP4, NEK2, GGCT, KPNA2, TUBB, LYAR, NAE1, NUF2, THOC7, CDKN3, PCLAF, ATP5F1B, ATAD2, FANCD2, DKC1, ATP5MC1, MCM7, RANBP1, MAPRE1, MRPS7, MTCH2, DLD, RAP1GDS1, MKI67, IDH3A, NUDT5, HMMR, GHITM, CCT7, TK1, SKA2, CLIC1, CCNB2, AURKB, AXL, STOML2, EBNA1BP2, NUP37, PSMD14, AURKA, ANP32E, ZMPSTE24, UBE2C, NUTF2, KNL1, TAF9, TMX1, DCAF13, BUB1, DDAH1, PSMD2, FARSB, ATP5F1A, RRM1, HMGB3, TOMM5, EXOSC8, PSMB5, FOXM1, CDCA3, GOT2, SKA3, CSE1L, OLA1, NUDT19, ABCE1, RFC3, TUBG1, TIMCC, PRR11, ANLN, B3GALNT2, CDK1, TUBA1B, MTHFD2, VRK1, MRPL13, CKAP2, SMC2, NHP2, NUSAP1, MCM3, MDH2, MZT1, KIF2C, DIAPH3, CCNB1, ARPC1A, VDAC1, UCHL3, TMEM106C, CENPK, POLD2, NDC80, FDFT1, ATP5PB, BIRC5, PPT1, CKS1B, PSMB2, ECT2, PHB1, CENPN, PARK7, EIF4E, GPN3, PCNA, DTYMK, UBE2N, SNRPB, IQGAP3, NME1, C7orf25, CACYBP, ORC6, NCAPG, SSRP1, TPX2, NDC1, LSM3, IER3IP1, CBX5, AHCY, DDX39A, BRCA2, EIF2S1, DNAJC8, TMPO, MAD2L1, PNPO, CDC20, KIF23, PSMA2, PARPBP, LBR, LSM5, UHRF1, PA2G4, ZWINT, EIF6, UBE2T, ATP5PO, KNSTRN, KIF22, PAICS, SDHB, VTA1, GMNN, PBK, EIF3I, PPA1, LDHB, FEN1, VPS29, ARHGAP11A, KIF4A, CDC123, SMC4, RPA1, MCM4, TOP2A, NAA20, RPP30, WSB2, SAE1, DEPDC1, MELK, CEP55, COPS3, TPRKB, COLGALT1, ACTL6A, COPS6, RSU1, HAT1, TEX30, SLC35F2, FBXO10, NDUFA9, TMEM33, CIP2A, KIF14, TYMS, PRC1, PSMA4, STMN1, GTF2A2, H2AZ1, CLSPN, PTTG1, SLC25A5, EEF1E1, RAD51AP1, PAK1IP1, NAA15, CCT8, COPS4, CMSS1, PSMB6, CCT2, CIAO2A, DNMT1, FDPS, RRM2, PSMC3

Column: 10911_2023_9551_MOESM2_ESM.xlsx-Top_Up_per_supercluster-Up_A
Genes (55): GK5, EPM2AIP1, MYLK, ANKRD11, PNN, LRP6, VAPB, MID1, CEP170, ATL2, C3orf70, TARBP1, TIA1, KANSL3, SPEN, IRX2, NTRK2, BICRAL, ZNF623, FRZB, KANK4, ARHGEF10, ZNF83, DIDO1, STAC2, CHD7, ADGRA3, CCDC88A, PPP1R12B, ELN, BOC, LGR6, ZNF793, PIAS2, NFASC, COL9A3, OFD1, CCDC14, SYCP2, FGF2, RBM26, ZNF605, KIF1B, SHPRH, SYNM, RASL12, COL9A2, TGFBR3, NRBP2, DPYSL3, PLXNB1, ATAD2B, EIF4G3, MTSS1, ANKRD18A

Column: 10911_2023_9551_MOESM2_ESM.xlsx-Top_Up_per_supercluster-Up_B
Genes (62): CP, SOX4, PNRC1, KLF6, CD55, MAFF, RGS2, DUSP1, RND3, FOSB, SLC25A37, SGK1, CREBRF, TSC22D2, NAMPT, JMJD1C, FN1, FOS, FNDC3B, KRT19, VMP1, ERRFI1, PLK2, TIPARP, NFIL3, ARRDC3, RARRES1, BTG1, WSB1, EGR1, TRIB1, BRD2, PPP1R15A, KLF4, HBP1, NDRG1, DHRS3, IGFBP3, ZFP36L1, ADM, PON2, BHLHE40, IER3, MAP3K8, SQSTM1, SERPINA3, MRNIP, SAT1, NFKBIZ, IFRD1, CFB, ABCA1, ATF3, HPS3, TOB1, P4HA1, CITED2, DDIT3, CPEB4, CLK1, EGLN3, JUN

Column: 10911_2023_9551_MOESM2_ESM.xlsx-Top_Up_per_supercluster-Up_in_C
Genes (115): VDAC1, COLGALT1, PARK7, EIF2S1, ANXA3, PRPS2, OLA1, KIF23, TIMCC, PSMB6, PSMB5, GTF2A2, MRPL13, NUSAP1, PTTG1, ATP5F1B, CCT7, UBE2C, CNOT9, PSMA6, NAA20, CCNB2, PA2G4, GHITM, BIRC5, PCLAF, C7orf25, HIGD1A, FBXO10, LDHB, RAN, TUBB, MKI67, ATP5PB, DLD, SAE1, PSMA2, GLO1, STMN1, PSMA4, RRM2, CCNB1, CKS1B, RRM1, MAD2L1, ANLN, EIF6, NME1, CLIC1, TAF9, ACTL6A, EIF4E, PHB1, EIF3I, AXL, NUDT5, ATP5PO, COPS6, TOMM5, MELK, CENPW, PPA1, NUDT19, ANP32E, TMEM33, PRDX3, PSMD14, TMX1, NHP2, NUTF2, CDCA3, PRR11, ARPC1A, CCT8, GGH, VPS29, H2AZ1, CEP55, NDUFA9, PAICS, SDHB, PNPO, TOP2A, CENPN, KPNA2, MRPS7, S100A16, PSMC2, ZWINT, TPX2, CSE1L, ECT2, TUBA1B, TK1, SKA2, UBE2N, CDKN3, PRELID3B, SKA3, LSM5, TRIM59, SLC35F2, PBK, PAK1IP1, PSMB2, CENPF, SLC25A5, LSM3, CDC20, WSB2, SMC2, IER3IP1, CCT5, PLP2, PPT1
